Paper: PMC10656300 (part 2 of 2)
Gene lists read by software from the paper's tables and supplementary files (Rummagene). Names were converted to human gene symbols, whatever the organism studied; row order is not kept.

Column: mmc2.xlsx-Top_300_DEGs_Fig_4-mural_1
Genes (300): ACTA2 ACTB ACTG1 ACTG2 ACTN1 ALCAM ANK3 ANTXR1 ANXA1 ANXA6 AP1S1 APOE ATP10D ATP2B1 AXL BAMBI BASP1 BCAT1 BNC2 CALD1 CALM2 CAMK2N1 CAP2 CCDC3 CCDC68 CCDC80 CCL2 CCN1 CCN2 CDH11 CDH2 CDK6 CDKN2B CEBPD CHPF CKAP4 CNN1 CNN2 CNTN4 COL1A1 COL1A2 COL3A1 COL4A5 COL4A6 COL5A1 COL5A2 COL6A1 COL6A3 COPS6 COX20 CPE CRABP2 CREB3L1 CST3 CTSB DACT3 DCBLD2 DCLK1 DGKI DLK1 DRAP1 DSG2 DSP ECM1 EGFLAM EGFR EIF5A EMILIN1 EMP3 ENAH ENDOD1 EPHB2 ERRFI1 ETV1 EXT1 F2RL1 FAM114A1 FBLN1 FBLN2 FBN1 FHL1 FKBP14 FLNA FLNC FLRT2 FLRT3 FN1 FTH1 FTL FZD8 GAL GALNT2 GATA4 GBP2 GCSH GDF6 GFPT2 GLIPR1 GLIPR2 GNG2 GNG5 GPC1 GPC3 GSTM3 HACD1 HAND1 HAND2 HAS2 HDAC2 HDDC2 HMGA1 HMGA2 HOMER2 HS2ST1 HSPB1 ID4 IFI27L2 IGFBP7 INHBA IRS1 ITGA1 ITGAV ITPRID2 KCTD16 KRT18 KRT19 KRT8 LGALS1 LIMA1 LMO7 LOX LOXL2 LRP1 LRRN4 LTBP1 LUM LY6E MAGED1 MAML2 MDK MEIS3 MEST MFAP2 MFGE8 MICAL2 MLEC MLLT11 MME MSRB3 MT2A MXRA8 MYL6 MYL9 MYO1D MYOF MYRF NCS1 NDUFS5 NETO2 NEXN NICOL1 NME1 NNMT NPM1 NR2F2 NTRK2 NTS OLFML3 OSTC P4HA1 P4HA2 PALLD PAPPA PCDH18 PCDH7 PDE5A PDGFRA PDLIM3 PDLIM7 PEG10 PHLDA1 PHLDA2 PHLDA3 PHLDB2 PITX1 PKM PLAT PLAU PLD3 PLEKHA4 PMAIP1 PMM1 POLR2B PPIB PPP1R14B PPP3CA PRDX6 PRRX1 QPRT QSOX1 RAB34 RBM3 RCN1 REXO2 RGS2 RHOU RND3 RPL10 RPL12 RPL13A RPL18A RPL21 RPL22L1 RPL23A RPL24 RPL27 RPL35 RPL35A RPL36 RPL37 RPL37A RPL39 RPL41 RPL7 RPL9 RPLP1 RPS11 RPS12 RPS14 RPS16 RPS18 RPS2 RPS24 RPS27 RPS27A RPS29 RPS9 RPSA RSPO3 SAT1 SCARB2 SCG2 SDC2 SDC4 SEC61G SELENOM SEMA3A SEPTIN11 SEPTIN6 SERPINE1 SERPINE2 SERTM2 SH3BGRL3 SLC39A6 SLC7A5 SLITRK6 SMAD3 SOX9 SPARC SPECC1 SPOCD1 SPRY1 SPRY2 SSR2 ST3GAL5 STK17B STK26 STMP1 STRA6 SYT1 TAGLN TCF21 TEAD1 TENM3 TENT5A TFPI2 TGFBI TIMP1 TMEM158 TMEM98 TMSB4X TMT1A TNC TNFRSF12A TPM1 TPM2 TPM4 TRIL TRPS1 TSPAN5 TUBA1A TUBA1B TUBB VASN VCAN VCL VGF VIM VMP1 YIPF5

Column: mmc2.xlsx-Top_300_DEGs_Fig_4-mural_2
Genes (299): ACAT2 ADH5 AFAP1L2 AHCY ANAPC11 ANGPT1 ANP32B APOE ARHGEF17 ATP5MC2 ATP5MC3 ATP5PO BAALC BANF1 BASP1 BGN BIN1 BIRC5 BMP1 BTF3 C11orf96 C1orf21 CALD1 CALM2 CAMK2N1 CCDC102B CCDC167 CCNB1 CCNB2 CDH11 CDK1 CDK4 CDK6 CENPF CENPW CKS1B CKS2 CNTFR CNTN4 CNTNAP2 COL18A1 COL1A1 COL1A2 COL3A1 COL4A6 COL5A1 COL5A2 COL6A1 COL6A3 CRABP2 CSRP2 CST3 CUTA CXXC5 CYGB DCN DLK1 DTX1 DUT ECI2 ECM1 EDNRA EEF1B2 EEF1D EIF3F EMILIN1 EPHA3 FBLN1 FJX1 FKBP10 FKBP3 FN1 FOXS1 FRZB FTH1 FXYD6 GLIPR2 GPBAR1 GUCY1A1 H2AX H2AZ1 H2AZ2 H3-3A H3-3B HAS2 HDDC2 HES4 HEY1 HEYL HMGN1 HMGN2 HNRNPA1 HNRNPDL HOXB2 IFI27L2 IFIT1 IFIT3 IFT25 IGDCC3 IGF2 ILF2 INKA1 ISYNA1 ITGA1 JAG1 JPT1 KCNS3 KCTD12 KHDRBS3 KLHDC8B KPNA2 LAPTM4A LDHB LEF1 LGALS1 LGALS3BP LGI1 LITAF LSM3 LSM4 LUM LURAP1L LY6E LYPD1 LZTS1 MAB21L2 MACROH2A2 MAD2L1 MAP3K1 MDK MEIS3 METRN MFAP2 MLEC MRPL14 MRPS2 MT-CO1 MT-CO3 MT-ND1 MYL6B NACA NASP NFIA NGFR NICOL1 NME4 NOTCH2 NPM1 NPPC NRARP NREP NUDT1 OLFML3 PAFAH1B3 PARK7 PCDH18 PCLAF PDE3A PDGFRB PEG10 PHGDH PHLDA1 PHPT1 PKDCC PLA2G5 PLAT PLD3 PLTP PLXDC1 POSTN PPDPF PPIB PPIF PRDX2 PRMT1 PRRX1 PSME2 PTMA PTN PTPRD PTTG1 QPRT RAB34 RABL6 RACK1 RAN RANBP1 RBMX RERG RHOBTB3 RPA3 RPL10 RPL10A RPL11 RPL13 RPL13A RPL14 RPL15 RPL18 RPL18A RPL19 RPL21 RPL23A RPL29 RPL3 RPL30 RPL32 RPL35A RPL36 RPL37 RPL37A RPL39 RPL4 RPL5 RPL7A RPL8 RPLP0 RPS14 RPS15 RPS15A RPS16 RPS18 RPS2 RPS23 RPS25 RPS27 RPS3 RPS3A RPS4X RPS5 RPS6 RPS7 RPS9 RPSA S1PR3 SDC2 SEMA5A SEPTIN11 SEPTIN6 SEPTIN9 SFRP1 SLC12A5 SLC25A6 SLIT2 SMARCB1 SMC4 SNAI2 SNRPD1 SNRPE SOCS1 SOD3 SOX11 SPARC SPATS2L SPRY2 SRP9 SRSF2 SRSF3 SRSF7 SSR2 SSR4 STMN1 STMN2 SUB1 SULF1 SUMO2 SVIL TADA3 TBX2 TDO2 THBS4 TIMP1 TLN2 TMEM141 TMEM258 TMEM45A TMSB15A TNFRSF21 TOP1 TOP2A TPM1 TRIB2 TRPS1 TSHZ2 TSPAN5 TUBA1A TUBA1B TUBB TUBB4B UBE2C UBE2S UBE2T UQCC2 UQCRQ VCAN VPS28 YWHAQ ZNF706 ZWINT

Column: mmc2.xlsx-Top_300_DEGs_Fig_4-endothelial_progenitors
Genes (300): ABHD17A ABRACL ACVRL1 ADAM15 ADGRL4 AFAP1L1 AP1B1 AP2S1 APOLD1 APP ARGLU1 ARHGAP29 ARHGDIB ARHGEF7 ARPC5L ARRDC3 ATOX1 ATP11C ATP1A1 ATP1B3 B4GALT5 BACE2 BCL6B BEX3 BRI3 BTBD3 CALCRL CALM1 CAVIN1 CCDC85B CCNY CD164 CD34 CD40 CD81 CD9 CDH5 CEMIP2 CHRM3 CLDN5 COL15A1 CORO1B COX14 CPM CPNE2 CRIP2 CSTB CXCR4 CYBA CYSLTR1 CYYR1 DCHS1 DEGS1 DEPTOR DIPK1B DIPK2B DLL4 DOCK4 DOCK6 DUSP5 DYSF ECSCR EFCAB14 EFNA1 EFNB2 EGFL7 EHD4 ELOVL5 EMCN ENG EPAS1 ERG ESAM ETS1 EVA1B EXOC3L2 EZR FAM107B FAR2 FCGRT FDX1 FGD5 FILIP1 FKBP1A FLI1 FLT1 FYN FYRD1 FZD4 GASK1B GDPD5 GIMAP1 GIMAP4 GIMAP8 GJA1 GJA4 GJA5 GMFG GNAI1 GNAI2 GNAS GNG11 GPR4 GRN GSN GUK1 HAPLN1 HDAC1 HEBP2 HEY1 HEY2 HK1 HLA-E HLX HMOX2 HNRNPF HOPX HPGD HSPG2 HTRA1 HYAL2 ID1 ID3 IDH2 IER2 IFITM2 IFITM3 IGFBP2 IGFBP4 INKA1 INSR IPO11 IQGAP2 ITGA5 ITM2A ITM2B ITM2C IVNS1ABP JAM3 KCNN2 KDR KIF5B KLHL4 LAPTM4B LBH LDB2 LIFR LIMCH1 LMO2 LPAR6 LRRC4 LXN MAGED2 MANSC1 MAP1S MAP3K11 MAP4K2 MAP4K4 MARCKS MARCKSL1 MAST4 MECOM MEF2C MGST3 MMP14 MMRN1 MMRN2 MPPED2 MPRIP MRPL17 MSN MT-ATP6 MT-CO1 MT-CO2 MT-CO3 MT-CYB MT-ND1 MT-ND3 MT-ND4 MTRF1L MTSS1 MYCT1 MYO6 NAA38 NDUFA3 NHERF2 NLGN4X NOS3 NOTCH4 NOVA2 NPDC1 NRP1 NUDT14 NUDT4 PCDH12 PCTP PECAM1 PGK1 PHACTR2 PKIG PKN1 PLAGL1 PLEKHA1 PLEKHG1 PLK2 PLPP3 PLVAP PLXND1 PNP PODXL PPM1F PRCP PRDM1 PREX1 PREX2 PROCR PTCHD1 PTP4A3 PTPN12 PTPRB PTPRE QKI RAB11A RAB5C RABGAP1 RALB RAMP2 RAPGEF1 RAPGEF5 RAPH1 RASGRP3 RASIP1 RB1 RDX RGL2 RGS3 RHOC RHOJ RNASE1 ROBO1 RPS6KA2 SEC14L1 SELENOW SERF2 SERPINB6 SERPING1 SETBP1 SH2D3C SHANK3 SIPA1L2 SLC2A3 SLC45A4 SLFN5 SNRK SNX3 SOX17 SOX18 SOX7 SPRED1 SPTBN1 SSTR1 STAT3 STC1 TACC1 TCEAL9 TCF4 TEK TEX264 TFPI TGFBR2 TGFBR3 THY1 TIE1 TJP1 TLE5 TMC6 TMEM100 TMEM204 TMEM255B TMOD2 TP53I11 TP53INP2 TRIOBP TSC22D1 TSPAN13 TSPAN18 TUBB6 UBE2J1 UNC5B UTRN VAMP5 VAMP8 VANGL1 VEGFC VGLL4 WASF2 WWTR1 YES1 ZEB1 ZFP36L2

Column: mmc2.xlsx-Top_300_DEGs_Fig_4-coalescing_ECs
Genes (300): A2M ABHD17A ABLIM1 ABRACL ACTN4 ACVRL1 ADAM10 ADAM15 ADCY4 ADGRL4 AFAP1L1 AFF1 AKAP13 AP1B1 AP1S2 AP2A2 AP2S1 APP ARGLU1 ARHGAP29 ARHGDIB ARPC1B ATOX1 ATP11C ATP1A1 BACE2 BCAP31 BEX3 BICD1 BMPR2 BRINP1 BTBD3 C12orf57 CA2 CALCRL CALM1 CAVIN1 CCDC85B CCNY CCPG1 CD34 CD40 CD55 CD81 CD9 CD93 CD99 CDC37 CDC42EP3 CDH5 CEMIP2 CFLAR CLSTN3 CMTM8 CNOT6L COL15A1 COX14 CPM CPNE2 CRIP2 CSTB CTNNB1 CTSD CXCR4 CYBA CYP1A1 CYP1B1 CYYR1 DAB2 DCHS1 DEGS1 DENND11 DEPTOR DHRS3 DIAPH2 DIPK1B DLL4 DOCK4 DOCK6 DOCK9 DPYSL2 DYSF ECSCR EFCAB14 EFNA1 EFNB2 EGFL7 EHD4 EMCN EMP1 ENG EPAS1 ERG ESAM ESM1 ETS1 EXOC3L2 EZR F11R FAM241A FBXO21 FCGRT FGD5 FILIP1 FKBP1A FLT1 FSTL1 FURIN FYN GASK1B GATA2 GDPD5 GIMAP4 GIMAP8 GJA4 GJA5 GMFG GNAI1 GNAI2 GNAS GNG11 GPRIN3 GRN GSN HAPLN1 HEBP2 HERC1 HEY2 HHEX HINT1 HLA-E HSPG2 HTRA1 HYAL2 ID1 ID3 IER2 IFI16 IFITM2 IFITM3 IFNGR1 IGFBP2 IGFBP3 IGFBP4 INSR IPO11 IQGAP2 ITGA5 ITM2A ITM2B IVNS1ABP JAK1 JAM3 KCNMB4 KDR KIF5B KLHL4 KTN1 LAPTM4B LDB2 LIFR LIMCH1 LIMS1 LMO2 LRP10 LRRC4 MAP4K2 MAST4 MBOAT7 MECOM MEF2C MGST3 MMP14 MMRN1 MMRN2 MSN MT-CYB MTRF1L MTUS1 MYCBP2 MYCT1 MYL12B MYO6 NAA38 NHERF2 NLGN4X NOTCH1 NOVA2 NPDC1 NPR3 NRP1 NUDT4 PBX1 PCDH10 PCDH12 PCTP PDCD4 PDE4B PDGFB PECAM1 PHACTR2 PLAGL1 PLEKHA1 PLEKHG1 PLPP3 PLVAP PLXND1 PNP PODXL PRCP PREX1 PROCR PRSS23 PTP4A3 PTPRB PTPRE QKI RALB RAMP2 RAPGEF5 RASGRP3 RASIP1 RASL10A RB1 RDX RHOJ RICTOR RILPL2 RNASE1 ROBO1 RPS6KA2 S1PR1 SAMD12 SASH1 SCAF11 SCARF1 SEC14L1 SERF2 SERINC5 SERPINB6 SERPING1 SERPINH1 SETBP1 SHANK3 SHE SIPA1L2 SLC38A2 SLC44A1 SLC45A4 SLFN5 SMAD6 SNRK SNX3 SOX17 SOX18 SOX7 SPAG9 SSTR1 STAT3 STC1 SYNGR2 TACC1 TBC1D8 TCEAL9 TCF4 TCIM TEK TFPI TGFB1 TGFBR2 THBD TIE1 TJP1 TMCC3 TMEM100 TMEM204 TMEM255B TMOD2 TNFRSF10D TNFRSF1B TP53INP2 TPM3 TPT1 TSC22D1 TSPAN11 TSPAN13 TSPAN14 TSPAN15 TSPAN18 UBE2J1 UNC5B USP31 UTRN VAMP5 VAMP8 WASF2 WWTR1 YES1 ZEB1 ZFHX3

Column: mmc2.xlsx-Top_300_DEGs_Fig_4-proliferating_ECs
Genes (299): ABRACL ACVRL1 ADAM15 ADGRL4 AFAP1L1 ANLN ANP32B ANP32E AP1S2 ARHGAP11A ARHGAP29 ARHGDIB ARL6IP1 ASPM ATAD2 AURKA AURKB BIRC5 BLM BRCA1 BUB1 BUB1B BUB3 C21orf58 CA2 CACYBP CALCRL CALM1 CARHSP1 CAVIN1 CBX5 CCDC34 CCDC85B CCNA2 CCNB1 CCNB2 CCNF CD34 CD40 CD9 CD93 CDC20 CDC25C CDCA2 CDCA3 CDCA5 CDCA8 CDH5 CDK1 CDKN3 CENPA CENPE CENPF CENPH CENPK CENPN CENPU CENPW CEP55 CHEK1 CIP2A CKAP2 CKAP2L CKAP5 CKS1B CKS2 CLSPN COL15A1 CPNE2 CRIP2 DEK DEPDC1 DHFR DIAPH3 DIPK1B DLGAP5 DNAJC9 DNMT1 DPYSL2 DTYMK DUT ECSCR ECT2 EFNB2 EGFL7 EMCN EMP1 ENG EPAS1 ERG ERH ESAM ESCO2 ESM1 ETS1 EXOC3L1 EZR FANCI FBXO5 FCN3 FDPS FEN1 FILIP1 FKBP1A FLT1 FOXM1 GAP43 GASK1B GGH GMFG GMNN GNAI1 GNAI2 GNAS GNG11 GSN GTSE1 H1-10 H1-2 H1-3 H1-4 H1-5 H2AC20 H2AX H2AZ1 H2AZ2 H4C3 HAPLN1 HEBP2 HELLS HEY2 HINT1 HJURP HLA-E HMGB1 HMGB2 HMGB3 HMGN2 HMMR HNRNPA2B1 HOPX HSPG2 HTRA1 HYAL2 ID1 ID3 IFI16 IGFBP2 IGFBP4 ITM2B JAK1 JAM3 KDR KIF11 KIF14 KIF15 KIF20A KIF20B KIF22 KIF2C KIF4A KIF5B KIFC1 KNL1 KPNA2 LDB2 LIFR LIMCH1 LMNB1 LMO2 LSM3 LXN MAD2L1 MCM3 MCM7 MECOM MEF2C MELK MGST3 MKI67 MMRN2 MND1 MSN MTSS1 MXD3 MYBL2 MYL12B NAA38 NASP NCAPD2 NCAPD3 NCAPG NCAPG2 NCAPH NDC80 NHERF2 NRGN NRP1 NSD2 NUCKS1 NUDT15 NUF2 ORC6 PARP1 PBK PCDH12 PCLAF PCNA PDGFB PECAM1 PHF19 PLEKHA1 PLK1 PLVAP PLXND1 PODXL PRC1 PRCP PREX1 PRKDC PRR11 PRSS23 PSIP1 PTGES3 PTMA PTTG1 QKI RACGAP1 RAD21 RAD51AP1 RALA RAMP2 RANBP1 RASGRP3 RB1 RBBP7 RDX RFC3 RFLNB RPA3 RRM1 RRM2 SEC14L1 SGO1 SGO2 SHCBP1 SIVA1 SKA2 SMARCA5 SMC1A SMC2 SMC3 SMC4 SNRK SNRPB SNRPG SNX3 SOX17 SOX18 SOX7 SPC24 SPC25 STMN1 TACC1 TACC3 TCF4 TCIM TFPI TIE1 TK1 TM4SF18 TMEM100 TMEM255B TMPO TOP2A TPM3 TPX2 TSPAN13 TSPAN15 TSPAN18 TTK TUBA1B TUBA1C TUBB TUBB4B TUBB6 TYMS UBALD2 UBE2C UBE2J1 UBE2S UBE2T UNC5B USP1 USP31 UTRN VRK1 WWTR1 ZWINT

Column: mmc2.xlsx-Top_300_DEGs_Fig_4-sprouting_ECs
Genes (299): ABHD17A ABRACL ACVRL1 ADAMTS9 ADGRF5 ADGRL4 AFAP1L1 AKIP1 ANXA2 ANXA5 AP1S2 APLNR APLP2 APP ARHGAP28 ARHGAP29 ARHGDIB ARHGEF12 ARHGEF3 ARPC1B ATOSA ATOX1 ATP6V1G1 BMP6 BMPR2 BRI3 BTG1 CA2 CALCRL CALM1 CAVIN1 CCDC85B CCND1 CCPG1 CD109 CD34 CD40 CD46 CD55 CD81 CD9 CD93 CDC37 CDC42BPA CDH5 CDK2AP1 CDYL2 CFLAR CHRM3 CITED2 CLEC2B CMTM8 CNOT6L COL13A1 COL15A1 COL4A1 COL4A2 COTL1 CPNE2 CRIP2 CSTB CYP1A1 DAB2 DCHS1 DDI2 DDX52 DGKD DIAPH2 DIPK1B DNAJC1 DOCK4 DOCK6 DPYSL2 DYSF ECSCR EDN1 EGFL7 EHD3 EHD4 EMCN EMP1 ENG EPAS1 ERG ESAM ESM1 ETS1 EXOC3L1 EXOC3L2 FCGRT FCN3 FDPS FHOD1 FILIP1 FKBP1A FLI1 FLT1 GAB1 GABRE GAD1 GAP43 GARRE1 GASK1B GNAI1 GNAI2 GNAS GNG11 GPR37 GRIN2A GSN GYPC H1-10 HAPLN1 HEBP2 HECW2 HEY2 HHEX HLA-E HLX HOPX HPGD HSP90AA1 HSP90AB1 HSPG2 HTRA1 ID1 IER3IP1 IFI16 IFNGR1 IGFBP2 IGFBP4 IL13RA1 ITGA2 ITGA4 ITGA6 ITGB1 ITGB5 ITM2A ITM2B JAK1 JAM3 JUN KDR KIF5B KITLG KLHL24 KLHL6 KTN1 LAMA4 LAPTM5 LBH LDB2 LIFR LIMCH1 LIMS1 LMO2 LPCAT2 LRRC4 LRRC8C LXN LYL1 LYN MAP1LC3B MAST4 MBNL1 MEF2C MGST3 MMRN2 MSN MT-CYB MTSS1 MYCBP2 MYCT1 MYL12A MYL12B MYO1E MYO6 NDRG1 NHERF2 NOVA2 NQO1 NRCAM NRGN NRP1 NRP2 ODF2L PAM PCDH10 PCDH12 PCMTD1 PCSK6 PDGFB PEA15 PECAM1 PFKP PKIB PLCL1 PLEKHA1 PLVAP PLXNA2 PLXND1 PNP PODXL PRCP PRDM1 PREX1 PRSS23 PTPRA PTTG1IP QKI RAB11A RAC1 RALA RAMP2 RANBP2 RAPGEF4 RASGRP3 RASSF8 RB1 RCAN2 RDX REST RFLNB RGS5 RHOB RMND5A RNF19A ROBO4 RPS26 RPS27L S100A10 S100A11 SASH1 SAV1 SCAF11 SCN3B SEC14L1 SERPINE2 SGK1 SHANK3 SHROOM4 SLC12A2 SLC38A2 SLC7A11 SMAD1 SMAD6 SMAD7 SMAP1 SMARCA5 SNAP23 SNRK SNRPB SNTB1 SNX3 SOX17 SOX18 SOX4 SOX7 SPAG9 SPCS3 STING1 SULT1C4 SWAP70 TACC1 TBC1D8 TCEAL9 TCF4 TCIM TFAP2A TFPI THBD TIE1 TM4SF1 TM4SF18 TM9SF3 TMEM255B TMEM37 TMEM50A TPM3 TPT1 TRIM2 TSC22D1 TSPAN13 TSPAN15 TSPAN18 TTL UBALD2 UBB UBE2J1 UPP1 USP31 UTRN VAV3 VEPH1 WWTR1 YPEL2 ZDHHC21 ZEB1 ZFHX3

Column: mmc2.xlsx-Top_300_DEGs_Fig_5-mural
Genes (298): ACTA2 ACTB ADAMTS1 AKAP12 ALCAM ANK3 ANTXR2 ANXA6 AP1S1 APOE ARHGAP42 ARPC2 ARPC4 ATF4 ATP10D ATP2B1 ATP5F1E ATP5MC3 ATP5ME ATP5MJ ATP5MK BAMBI BASP1 BNC2 C1orf21 C6orf141 CAMK2N1 CCDC102B CCDC68 CCDC80 CCL7 CD24 CD63 CDH11 CDH2 CDK6 CDKN2B CKAP4 CLU CNN2 CNTN4 COL1A1 COL3A1 COL4A5 COL4A6 COL5A1 COL6A3 COX20 COXFA4 CPE CRABP2 CREB3L1 CRLF1 CST3 CTSB CTXN1 DACT3 DCBLD2 DCLK1 DGKI DLK1 DRAP1 DSG2 DSP DSTN DYNC1I2 ECM1 EGFLAM EIF5A EMP3 ENAH ENDOD1 EPHB6 ETV1 F2RL1 FBLN1 FKBP14 FLNA FLNC FLRT3 FN1 FTL FZD8 GAL GCSH GNG2 GNG5 GOLIM4 GPC1 GPM6B GPRC5C HAND1 HAND2 HAS2 HDAC2 HDDC2 HMGA1 HMGA2 HMGN1 HNRNPDL HOMER2 HS2ST1 HSPB1 IFI27L2 IGDCC3 IGF2 IGF2BP1 IRS1 ITGA1 ITGAV ITGB1 KCNMA1 KCTD16 KHDRBS3 KRT18 KRT19 KRT8 LEF1 LIN28B LOX LRFN5 LRP1 LRRN4 LSAMP LTBP1 LUM LY6E MAGED1 MAN2A1 MDK MEIS3 MESD MEST MFAP2 MFGE8 MICAL2 MLEC MLLT11 MMP2 MORF4L1 MRPS6 MTPN MXRA8 MYL6 MYO1D MYRF NCS1 NDUFS5 NES NETO2 NICOL1 NME1 NPM1 NREP NTRK2 NUDT9 OLFML3 OST4 OSTC P4HA1 PALLD PBX3 PCDH11X PCDH18 PDE5A PDGFRA PDLIM4 PEG10 PFDN1 PFN1 PGD PHLDA2 PHLDA3 PITX2 PKM PLAT PLAU PLCG2 PLD3 PLEKHA4 PLEKHA5 POLR2B PPFIBP1 PPIB PPIC PPP1R14B PPP3CA PRDX6 PRRX1 PTPN13 PTPRN QPRT RAB34 RCN2 REXO2 RHOU RNF128 ROMO1 RPL21 RPL23 RPL24 RPL27 RPL34 RPL35 RPL36 RPL37 RPL37A RPL38 RPL39 RPL41 RPLP1 RPS12 RPS20 RPS21 RPS24 RPS26 RPS27 RPS28 RPS29 SCARB2 SCG2 SDC2 SDC4 SEC61B SEC61G SEMA3A SEPTIN6 SERPINE2 SERPINI1 SERTM2 SET SEZ6L2 SFRP1 SH3BGRL3 SKP1 SLC39A6 SLC7A5 SLIRP SLITRK6 SMAD3 SNRPF SORCS1 SOX4 SOX9 SPATS2L SPOCD1 SPOCK1 SPRY2 SRP14 SSR1 SSR4 ST13 ST3GAL5 STK17B STK26 STMP1 STRA6 SYT1 TAGLN TCF21 TEAD1 TENM3 TFRC TIMM8B TIMP1 TMA7 TMCO1 TMEM158 TMEM258 TMEM98 TMSB10 TMT1A TNC TNFRSF12A TOMM7 TPM1 TPM2 TPM4 TRIL TRPS1 TSPAN5 TTC3 TUBA1A TUBA1B TUBB TUSC3 TXNDC17 UCHL1 UGP2 VCAN VCL VGF VIM YBX1 YIPF5 YWHAE YWHAQ YWHAZ

Column: mmc2.xlsx-Top_300_DEGs_Fig_5-pericytes_1
Genes (300): ACTA2 ACTB ACTG1 ACTG2 ACTN1 ADAM23 ADAM9 ADAMTS12 ADAMTS2 AK5 ANGPTL4 ANTXR1 ANXA1 ANXA6 ARF4 ARMC9 ARSJ ASPH ATP5MC1 AXL B2M BAG2 BAMBI BASP1 BDKRB1 BDNF BLVRA C11orf24 C12orf75 CADM1 CALD1 CALM2 CALU CARD16 CASP4 CCDC68 CCN2 CD248 CD44 CD82 CDH11 CDKN2A CEBPB CEBPD CHCHD10 CHODL CHPF CHRM2 CLMP CNN2 COL12A1 COL18A1 COL1A1 COL1A2 COL3A1 COL4A1 COL4A2 COL5A1 COL5A2 COL6A1 COLEC10 CREB3L1 CSRP2 CTSC CYBRD1 CYGB DDAH1 DKK3 EDNRA EEF1B2 EFEMP2 EGFR EHD2 EMILIN1 EMP3 ENO1 ERRFI1 EXT1 FAM114A1 FAM89A FAT1 FBN1 FHL1 FHL2 FILIP1L FKBP10 FLNA FN1 FOXD1 FOXF1 FRZB FTH1 GAPDH GBP1 GLIPR1 GLRX GPR183 GREM1 HACD1 HCFC1R1 HDDC2 HDLBP HLA-B HLA-C HTRA3 IER3 IFI27L2 IGFBP5 IGFBP7 INHBA IRAG1 ITGA11 ITGB5 JPT1 KCNE4 KDELR2 KDELR3 KLF9 KRT18 KRT8 LARP6 LDHA LGALS1 LGALS3 LGALS3BP LMNA LMO7 LOX LOXL2 LRP1 LRRC17 LRRC59 LUM LY6E MANBA MAP1A MAP3K7CL MEST METRN MGST1 MICOS13 MLEC MMP23B MRPL14 MSRB3 MT1E MT2A MVP MYH9 MYL6 MYL9 MYLK MYOF MZT2B NACA NEK6 NEXN NME1 NME2 NME3 NME4 NNMT NR2F1 NR2F2 NRK NT5DC2 NT5E OPTN OSTC OTULINL P3H3 P4HB PALLD PAPPA PARVA PDCD5 PDGFC PDGFRB PDLIM2 PDLIM7 PFN2 PHLDA2 PITX1 PKM PLAT PLAU PLOD2 PMM1 POSTN PPA1 PPARG PPDPF PPP1R14A PRDX6 PRR16 PSMB8 PSME2 QPRT RAB34 RACK1 RBM3 RCN1 RFTN1 RGS1 RND3 RPL10 RPL10A RPL11 RPL12 RPL13 RPL13A RPL14 RPL15 RPL18 RPL18A RPL19 RPL22L1 RPL23A RPL26 RPL29 RPL3 RPL30 RPL32 RPL36AL RPL4 RPL7A RPL8 RPLP0 RPS14 RPS15A RPS16 RPS18 RPS2 RPS23 RPS27A RPS4X RPS5 RPS7 RPS9 RPSA RRAS RTL8C S100A4 S1PR3 SCG2 SDC2 SELENOM SEMA3A SEPTIN11 SERPINE1 SLC16A3 SLC25A6 SMIM10 SMIM3 SOD3 SP100 SPECC1 SPOCD1 SPON2 SPSB1 SRPX2 SSR2 SSR3 STC2 STMN2 SULF1 TAGLN TBX2 TDO2 TGFB1I1 TGFBI TGM2 THBS1 TIMM17A TIMP2 TLN1 TMEM158 TMSB4X TNFRSF12A TNFRSF21 TNFSF4 TNS3 TPI1 TPM1 TPM2 TPST1 TSPO TUBA1B TUBA1C TUBB4B TYRP1 UACA UQCR10 VASN VCAN VCL VEGFB VGLL3 VIM WNT5A

Column: mmc2.xlsx-Top_300_DEGs_Fig_5-pericytes_2
Genes (299): ACTB ACTG1 ACTN1 ADAM9 ADGRA2 AEBP1 ALCAM ANGPT1 ANK3 ANO4 ANXA1 ANXA6 APOE AQP3 ARID5B ARL4C ARMC9 ATP13A3 BAMBI BCAT1 BEX1 BGN BICC1 BMERB1 BMP10 BMP5 BTG2 C11orf96 C1QTNF1 C7 CALD1 CALM2 CALR CALU CAMK2D CAP2 CCDC141 CCDC3 CCDC80 CCL21 CCN1 CCN2 CD63 CDC42EP5 CDH2 CEBPD CELF2 CFI CHPF CHSY1 CNN1 CNN2 CNTFR CNTNAP1 COL1A2 COL3A1 COL4A5 COL5A2 COL6A1 COLEC11 COPS6 CPE CPED1 CRABP2 CRB2 CREG1 CRHBP CRTAP CSRP3 CST3 CTSV DAAM2 DACT3 DGKI DKK1 DMKN DOK5 DPYSL3 DSC3 DSG2 ECM1 EFEMP1 EMILIN1 EMP3 EPHA3 FAM110B FBLN2 FBN1 FBXO32 FDFT1 FHL1 FKBP10 FLNC FLRT2 FN1 FOS FSTL1 FTH1 FXYD5 FZD1 GATA4 GBP4 GLIPR1 GLIPR2 GMPR GNG5 GPC3 GPR158 GUCY1A1 GUCY1A2 GXYLT2 HAND2 HDDC2 HEG1 HMGA2 HMGN2 HOMER2 HS2ST1 HSP90B1 ID4 IFITM1 IFITM3 IGF2 IGFBP7 IL1R1 IL33 IL6ST ITGA1 ITGA3 ITGA4 ITGA8 ITM2C KCNIP4 KCNK1 KCNK6 KIF21A KIRREL1 KLF5 KLHDC8B KRT18 KRT8 LAMB1 LAPTM4B LGI2 LIMA1 LITAF LOXL2 LRP1 LRRN4 LUM LY6E MAN1C1 MAP1B MARCHF3 MASP1 MDK MEST METRN MFAP2 MICAL2 MLEC MMP23B MRAS MYH10 MYOZ2 MYRF NAP1L1 NCAM1 NEK7 NEXN NFKBIZ NICOL1 NKD2 NOTCH2 NPC2 NTM NTS OLFML3 OSTC PACS1 PAG1 PALLD PAPPA PARK7 PCDH18 PCDH7 PDGFRA PDGFRB PDIA3 PDLIM1 PDLIM3 PELO PHLDA1 PHLDB2 PHTF2 PKDCC PLN PLS3 PLTP PLXNB2 PLXNC1 PMAIP1 PPIB PPP1R14A PRKCB PRKG2 PRRX1 PTGIS PTN PTX3 QPRT QSOX1 RAB3IL1 RBMS1 RCN1 RGS5 RHOBTB3 RHOQ RPL10 RPL10A RPL12 RPL13 RPL13A RPL18 RPL18A RPL19 RPL21 RPL23A RPL24 RPL27 RPL3 RPL30 RPL32 RPL35 RPL36 RPL39 RPL41 RPL7 RPL8 RPLP0 RPLP1 RPS14 RPS16 RPS18 RPS2 RPS23 RPS7 RPS8 RPS9 RRAS RSPO3 S100A10 SAT1 SCARB2 SEMA5A SEPTIN11 SEPTIN7 SERPINB9 SFRP1 SGK1 SH3GLB1 SLC39A6 SLC7A2 SLCO3A1 SPARC SPRY1 SSR2 SSR4 ST3GAL1 ST6GAL1 SVEP1 SYNGR1 SYNPO SYT4 TAC1 TAGLN TAGLN2 TENT5A TGFB2 TIPE3 TMEM141 TMEM98 TMSB4X TNFRSF11B TNNT2 TP53I11 TPM1 TPM4 TRIM24 TSPAN5 TTN UGCG VASN VCAN VCL VIM WT1 ZFPM2 ZNF814

Column: mmc2.xlsx-Top_300_DEGs_Fig_5-MEndoT
Genes (299): ABHD17A ACAA2 ACSM3 ADD3 ADGRF5 AP1S2 APLNR ARHGAP18 ARHGDIB ATP11C ATP13A3 ATP1A1 ATP5MC2 ATP8B1 B2M BIK BMP2 BMP6 BMPER BRI3 BTF3 C1QTNF1 C1QTNF6 CALCRL CCDC71L CCDC85B CCN2 CCNG1 CD55 CD9 CDH5 CDKN1B CGNL1 CHSY1 CITED4 CLEC1B CLEC2B COLEC12 COTL1 CRHBP CRIM1 CTNNAL1 CXCL16 DAB2 DBI DIPK1B DLC1 DOCK6 DPYSL3 DUSP1 DUSP5 DYSF ECE1 ECSCR EDN1 EDNRB EEF1A1 EEF2 EFEMP1 EGFL7 EHD3 EIF2S3 EIF3E EIF3F EIF4B EMCN ENG EPB41 EPHB4 ESAM ETS1 EXOC6 F2R F2RL2 FABP5 FAM171A1 FCGRT FDPS FLI1 FOSL2 FRMD4B FSCN1 FZD4 GASK1B GATA4 GBP4 GBP5 GMFG GMPR GNA14 GNAI2 GNG11 GNS GPR160 GPX4 GSTO1 H2AJ HAPLN1 HECW2 HERC1 HHEX HHIP HIF1A HLA-E HMCN1 HNRNPA1 HNRNPC HSPG2 HYAL2 IFI16 IFITM2 IFITM3 IGFBP4 IL1R1 IL32 IL33 IL4R IL6ST ITGA8 ITGA9 ITM2B ITPRIP KDR KLF2 KLF6 KLHL13 KLHL23 KLHL4 LAMA4 LDB2 LDHB LEPR LIMD2 LIPG LRIG3 LRRC8B LRRC8C MARCKSL1 MASP1 MDK MRC1 MT-CO1 MT-CO2 MT-CO3 MT-ND1 MT-ND4 MTUS1 MVB12A MYCT1 MZT2A NACA NAMPT NAP1L1 NAXE NCOA7 NEDD9 NFIB NFKBIA NFKBIZ NOP53 NOSTRIN NPR1 NR2F2 NR4A1 NR5A2 NRP2 OIT3 OXA1L PABPC1 PALMD PCDH17 PDE4B PDGFB PDLIM1 PDLIM5 PECAM1 PIEZO2 PIM3 PIP4K2A PKN1 PLPP3 PLSCR1 PMAIP1 PRCP PTPRB RAB13 RACK1 RALA RAMP2 RASGRP3 RASSF8 RBMS1 RDX RNASE1 ROBO1 RPL10 RPL10A RPL11 RPL12 RPL13 RPL13A RPL14 RPL15 RPL18 RPL18A RPL19 RPL23A RPL24 RPL26 RPL27A RPL28 RPL29 RPL3 RPL30 RPL31 RPL32 RPL35A RPL36 RPL4 RPL5 RPL7 RPL7A RPL8 RPL9 RPLP0 RPS11 RPS13 RPS14 RPS15 RPS15A RPS16 RPS18 RPS19 RPS2 RPS23 RPS25 RPS27A RPS3 RPS3A RPS4X RPS5 RPS6 RPS7 RPS8 RPS9 S100A16 SAT1 SAV1 SDCBP SEC14L1 SERPINB1 SERPINB9 SGK1 SH3TC1 SLC25A37 SLC25A6 SLC27A3 SLC38A2 SLC40A1 SLC7A2 SLIT2 SLITRK4 SMAD6 SNAP23 SOCS3 SOX17 SOX7 SP100 SRPX ST6GAL1 STING1 STOM SUCNR1 SVIP SYNE2 SYNPO TBC1D4 TBXA2R TCF4 TEK TFPI2 TGFBR2 TIE1 TIMP2 TIMP3 TLNRD1 TM4SF1 TMEM123 TMEM37 TNPO1 TPT1 TRAPPC6A TSPAN18 TSPAN7 UBA52 UGCG VWF WWTR1 ZEB1

Column: mmc2.xlsx-Top_300_DEGs_Fig_5-sprouting_ECs
Genes (300): ABHD17A ABRACL ACVRL1 ADAMTS9 ADGRL4 AFAP1L1 AKIP1 ANXA5 AP1S2 APLNR APLP2 APP ARHGAP28 ARHGAP29 ARHGDIB ARHGEF12 ARHGEF3 ARPC1B ARPC3 ATOX1 ATP6V0A1 ATP6V1G1 BCAP31 BMP6 BMPR2 BTBD3 CA2 CALCRL CALM1 CAVIN1 CCDC85B CCND1 CD109 CD34 CD40 CD46 CD81 CD9 CD99 CDC37 CDC42 CDH5 CDK2AP1 CDYL2 CFLAR CHRM3 CMTM3 CMTM8 COL13A1 COL15A1 CPNE2 CRIP2 CSTB CTNNA1 CYSLTR1 DCHS1 DDI2 DDX52 DGKD DIAPH2 DIPK1B DNAJA1 DNAJC1 DOCK4 DOCK6 DPYSL2 DYSF ECSCR EGFL7 EHD3 EHD4 EMCN EMP1 ENC1 ENG ERG ESAM ESM1 ETS1 EXOC3L1 EXOC3L2 FAM107B FCGRT FCN3 FDPS FGF12 FHOD1 FILIP1 FKBP1A FLI1 FLT1 FXYD5 FYN GAB1 GABARAPL2 GAD1 GAP43 GARRE1 GCC2 GNAI1 GNAI2 GNAS GNG11 GPR4 GRIN2A GSN GYPC H1-10 H3-3A HAPLN1 HEBP2 HECW2 HEY2 HHEX HLA-E HOPX HPGD HSP90AA1 HSP90AB1 HSPG2 HTRA1 ID1 ID3 IER2 IER3IP1 IFI16 IGFBP2 IGFBP4 IPO11 ITGA2 ITGA6 ITGB1 ITM2A ITM2B JAK1 JAM3 JUN KDR KIF5B KIT KITLG KLHL24 KLHL6 KTN1 LAMA4 LAPTM5 LBH LDB2 LIMCH1 LIMS1 LMO2 LRRC4 LXN LYL1 LYN MAP1LC3B MAST4 MBOAT7 MECOM MEF2C MGST3 MMP2 MMRN2 MSN MT-ND3 MTSS1 MYCBP2 MYCT1 MYL12A MYL12B MYO1E MYO6 NDRG1 NHERF2 NOVA2 NPDC1 NQO1 NRCAM NRGN NRP1 NRP2 ODF2L PAM PCDH10 PCDH12 PCMTD1 PCSK6 PDGFB PDGFD PEA15 PECAM1 PFKP PKIB PKIG PLCL1 PLEKHA1 PLVAP PLXNA2 PLXND1 PNP PODXL PRCP PRDM1 PREX1 PRSS23 PSMA7 PTMA PTPRA PTTG1IP RAB11A RAB5C RAC1 RALA RAMP2 RANBP2 RAPGEF1 RAPGEF4 RASGRP3 RASIP1 RASL10A RASSF8 RB1 RCAN2 RDX REST RFLNB RGS5 RMND5A RNF19A ROBO4 RPL37A RPL38 RPS26 RPS29 S100A10 S100A11 SCAF11 SCN3B SEC14L1 SEMA6A SERTAD1 SGK1 SHANK3 SHROOM4 SIPA1L2 SKP1 SLC12A2 SLC38A2 SMAD1 SMAP1 SMARCA5 SMURF2 SNAP23 SNRK SNRPB SNTB1 SNX3 SOX17 SOX18 SOX4 SPAG9 SPCS3 SRP14 SWAP70 TBC1D8 TCEAL9 TCF4 TCIM TFAP2A TFPI TGFB1 THSD1 THY1 TIE1 TM4SF1 TM4SF18 TM9SF3 TMEM255B TMEM50A TPM3 TRIM2 TSC22D1 TSPAN13 TSPAN15 TSPAN18 TTL UBALD2 UBB UBE2J1 UPP1 USP31 UTRN VAV3 VEPH1 WASF1 WASF2 WWTR1 XKR4 YWHAE ZDHHC21

Column: mmc2.xlsx-Top_300_DEGs_Fig_5-coalescing_ECs
Genes (300): A2M ABHD17A ABRACL ACVRL1 ADAM10 ADAM15 ADAMTS9 ADCY4 ADGRL4 AFAP1L1 AFF1 AP1B1 AP1S2 AP2S1 APLP2 APP ARGLU1 ARHGAP28 ARHGAP29 ARHGDIB ARPC1B ARPC5L ATOX1 ATP11A ATP5F1E ATP6V0A1 BACE2 BCAP31 BEX3 BMPR2 BRINP1 BTBD3 C12orf57 CA2 CALCRL CALM1 CAVIN1 CCDC85B CD34 CD40 CD46 CD81 CD9 CD99 CDC37 CDH5 CEMIP2 CFLAR CHD7 CHRM3 CLSTN3 CMTM8 COL13A1 COL15A1 CPM CPNE2 CRABP1 CRIP2 CTNNB1 CXCR4 CYP1A1 CYYR1 DAB2 DCHS1 DDX52 DENND11 DEPTOR DIAPH2 DIPK1B DLL4 DOCK4 DOCK6 DPYSL2 DYSF ECSCR EFCAB14 EFNA1 EFNB2 EGFL7 EHD4 ELK3 EMCN EMP1 ENG EPAS1 ERG ESAM ESM1 ETS1 EXOC3L1 EXOC3L2 EZR FAM107B FBXO21 FCGRT FGD5 FILIP1 FKBP1A FLT1 FURIN FXYD5 FYN GASK1B GATA2 GIMAP4 GIMAP8 GJA4 GNAI1 GNAI2 GNAS GNG11 GPRIN3 GRN GSN H1-10 H3-3A HAPLN1 HEBP2 HERC1 HEY1 HEY2 HHEX HINT1 HLA-E HOPX HPGD HSBP1 HSPG2 HTRA1 ID1 ID3 IER2 IFI16 IFNGR1 IGFBP2 IGFBP4 INSR IPO11 IQGAP2 ITGA2 ITGA5 ITGB1 ITM2A ITM2B IVNS1ABP JAK1 JAM3 KCNMB4 KDR KIF5B KLHL4 KTN1 LAPTM4B LAPTM5 LBH LDB2 LIFR LIMCH1 LIMS1 LMO2 LRRC4 LXN MAGED2 MAP4K2 MAP4K4 MARCKSL1 MAST4 MBOAT7 MECOM MEF2C MGST3 MMP14 MMP9 MMRN1 MMRN2 MSN MT-ND3 MTRF1L MTSS1 MYCBP2 MYCT1 MYL12B MYO6 NAA38 NDUFA3 NDUFB1 NHERF1 NHERF2 NLGN4X NOTCH1 NOVA2 NPDC1 NRGN NRP1 NUDT4 PBX1 PCDH10 PCDH12 PCTP PDCD4 PDGFB PECAM1 PHACTR2 PLAGL1 PLEKHA1 PLEKHG1 PLPP3 PLVAP PLXND1 PNP PODXL PRCP PREX1 PROCR PRSS23 PSIP1 PTP4A3 PTPRA PTPRB PTPRE QKI RAB11A RALB RAMP2 RASGRP3 RASIP1 RASL10A RB1 RCAN2 RDX RHOJ RICTOR RNASE1 ROBO1 RPS26 RPS29 SAMD12 SASH1 SCAF11 SCARF1 SCN3B SEC14L1 SERINC5 SERPINB6 SERPINH1 SHANK3 SIPA1L2 SLC45A4 SLFN5 SMAD6 SMARCA5 SNRK SNX3 SOX17 SOX18 SOX7 SPAG9 SRP14 SSTR1 STC1 TBC1D8 TCEAL9 TCF4 TCIM TEK TFAP2A TFPI TGFB1 THY1 TIE1 TJP1 TLE4 TM4SF18 TMA7 TMEM100 TMEM255B TMOD2 TNFRSF1B TNRC6B TP53INP2 TPM3 TSC22D1 TSPAN13 TSPAN15 TSPAN18 UBALD2 UBE2J1 UBL5 UNC5B USP31 UTRN VAMP5 VAMP8 VAV3 WASF2 WWTR1 YES1 YWHAE ZFHX3 ZNF428

Column: mmc2.xlsx-Top_300_DEGs_Fig_5-tubulogenic_ECs
Genes (300): A2M ABCG1 ABHD17A ABL2 ACVRL1 ADAM15 ADAMTS9 ADGRF5 ADGRL4 AFAP1L1 AKAP13 AP1S2 APLP2 APP ARGLU1 ARHGAP28 ARHGAP29 ARHGAP31 ARHGDIB ARHGEF12 ARRDC3 ATOSA ATP11C ATP1A1 B2M BACE2 BCL6B BMPR2 BNIP2 BRI3 BTG1 CA2 CALCRL CAV1 CCDC85B CCNL1 CCNY CCSER2 CD34 CD40 CD46 CD55 CD9 CD93 CDH5 CDK17 CEMIP2 CFLAR CLDN5 CLEC2B CMTM8 CNOT6L COL15A1 COLEC12 CPM CREBRF CRIM1 CRIP2 CSGALNACT1 CSTB CXCR4 CYYR1 DAB2 DCHS1 DENND11 DGKD DIAPH2 DIPK1B DIPK2B DLL4 DOCK6 DOCK9 DYSF ECSCR EFCAB14 EFNA1 EFNB2 EGFL7 ELOVL5 EMP1 ENG ENTPD1 EOGT EPAS1 ERBIN ERG ESAM ESM1 ETS1 F11R FAM241A FAM43A FCGRT FGD5 FKBP1A FLT1 FLT4 FURIN FYN FZD4 GAB1 GALNT18 GASK1B GIMAP1 GIMAP4 GIMAP8 GJA1 GJA4 GJA5 GNAI2 GNAQ GNG11 GRB10 GRN GSN HAPLN1 HERC1 HEY1 HEY2 HLA-E HSPG2 HYAL2 ICAM1 ICAM2 IFITM2 IFITM3 IFNGR1 IGFBP2 IGFBP3 IGFBP4 INSR ITGA5 ITM2A ITM2B ITSN2 JAG2 JAK1 JAM3 JMJD1C JUNB KDR KIF5B KLF6 KLHL24 LAMA4 LDB2 LIFR LIMCH1 LIPA LIPG LMO2 LRRC8C LYVE1 MANSC1 MAP3K11 MAP4K2 MAST4 MBNL1 MCTP1 MCUB MECOM MEF2C MGST2 MMRN1 MMRN2 MSX1 MT-CO1 MT-CYB MT-ND1 MT-ND4 MTUS1 MYCBP2 MYCT1 MYO6 NAMPT NCKAP1 NFIB NFKBIA NHERF2 NLGN4X NOTCH1 NOTCH4 NPDC1 NRP1 NUDT14 NUDT4 PCDH1 PDCD4 PDGFB PECAM1 PHACTR2 PIM3 PLAGL1 PLEKHA1 PLEKHG1 PLPP3 PLVAP PLXND1 PMEPA1 PMP22 PODXL PPP2R5E PRCP PRDM1 PREX1 PREX2 PROCR PRSS23 PSAP PTPN12 PTPRB PTPRE QKI RALB RAMP2 RASGRP3 RASIP1 RB1 RBMS1 RDX RHOB RHOJ RICTOR RIN2 RIPOR1 RNASE1 RND1 ROBO4 RPS6KA2 RPS6KA5 S1PR1 SASH1 SDCBP SEC14L1 SERINC5 SERPINB6 SETBP1 SHANK3 SHE SIPA1L2 SLC35G2 SLC44A1 SLC45A4 SMAD6 SMTN SMURF2 SNRK SOX17 SOX18 SOX7 SPAG9 SPTBN1 SSTR1 STAT3 STC1 SULT1C4 SWAP70 SYNJ2 TACC1 TCF4 TCIM TCN2 TEK TFPI TGFBR2 TGFBR3 THBD THBS1 THSD7A TIE1 TIPE1 TM4SF1 TMEM123 TMEM204 TMEM255B TNFSF10 TSC22D1 TSPAN13 TSPAN14 TSPAN18 TSPAN7 TTC28 UBC UBE2J1 UNC5B USP31 UTRN VAMP5 VASH1 VEGFC VGLL4 WSB1 WWTR1 YES1 YPEL2 ZEB1 ZFAND5 ZFHX3 ZFP36 ZFP36L2
